Source: Rummagene, which extracts columns of genes from supplementary tables. Genes are given as human symbols even where the study used another organism, and not in the table's order.

Genes (100): COMMD3, ATP6V1D, AQR, DDX10, MAN1A2, ACTR2, WDR27, RC3H2, ZRANB3, TBC1D12, ZNF410, MAPK6, CRY1, RAD51, YTHDC2, SHOC2, STRN3, RARS1, RNF7, CYLD, NRIP1, KIF2A, GSK3B, PNPLA8, SYNRG, ATG7, TCAP, UBE2G1, STAG1, RPA1, RPRD1B, BTAF1, DAP3, POLD2, AKT3, TDRD3, MOV10L1, TMPO, ZEB1, RFWD3, EIF3B, RBP4, ITGB3BP, INTS2, MTCH2, TAF2, ZNF292, CTF1, CIB1, FNTA, EIF4E1B, DCAF10, CPAP, CDK12, WDPCP, STIL, RPL3L, RANBP2, POLR2J, METAP2, RNF11, KIF14, RBL1, STAU1, RRAGC, CHD1L, CSPP1, PPP2R5E, TNFSF11, PDE3B, UBR1, PRKDC, PLCB2, ENTPD6, PIGN, BOP1, ISCU, CD1D, LRRC28, METAP1, SGSM2, FGF2, C2orf69, RAP1GDS1, WDR48, NUP160, SEC24B, ITCH, SLC2A1, AIM2, BRAF, CTDP1, CRKL, UBE2E2, TBC1D7, UBXN7, TRIM47, GALC, PIK3C3, RBBP8
Column: Table_2.docx-0-Gene
Caption: and there were 18 CORGs with AUC > 0.9 in the MI datasets ( **Supplementary Table 2**)  Click here for additional data file

Genes (18): ATF6, EIF3B, UBE2G1, YWHAE, EPS15, PPP6R3, ZEB1, RNF7, AKT3, TBCD, RBP4, C2orf69, ENTPD6, PDE3B, PSMB1, CIB1, ATG7, STIL
Column: Table_2.docx-0-Gene_1
Caption: and there were 18 CORGs with AUC > 0.9 in the MI datasets ( **Supplementary Table 2**)  Click here for additional data file

Paper: PMC10067640
